Paper: PMC5298345 (part 3 of 3)
Source: Rummagene, which extracts columns of genes from supplementary tables. Genes are given as human symbols even where the study used another organism, and not in the table's order.

Column: ppat.1006151.s003.xlsx-S3_worksheet_5-Gene_Name
Genes (24): PRTN3, H4C1, UMOD, LCN2, ACTA1, UBA52, AZU1, H3C1, LTF, S100A8, MPO, ELANE, RNASE3, S100A12, ORM1, HBA1, S100P, S100A9, CTSG, PFN1, LYZ, H2BC18, H2AJ, DEFA1

Column: ppat.1006151.s003.xlsx-S3_worksheet_5-Gene_Name_1
Genes (21): HBA1, S100A8, CTSG, LCN2, DEFA1, PRTN3, H2AJ, UBA52, AZU1, PFN1, UMOD, LYZ, S100P, ACTA1, LTF, ELANE, ORM1, RNASE3, S100A12, MPO, S100A9

Column: ppat.1006151.s003.xlsx-S3_worksheet_7-Gene_Name; ppat.1006151.s003.xlsx-S3_worksheet_8-Gene_Name
Genes (88): ORM1, ANXA3, ACTN1, S100A6, ANXA11, KRT1, SH3BGRL3, PLBD1, LTF, MNDA, CORO1A, CYBA, S100A11, LYZ, RNASE3, KRT9, FLNA, UBA52, BPI, GCA, IFITM1, UMOD, MMP9, APMAP, KRT10, MYH9, H3C1, SYNGR2, GGH, H4C1, CTSG, CALM1, AZU1, FTL, VIM, PLEK, IQCC, PRSS57, PRTN3, S100A12, DEFA1, HS1BP3, PSAP, ANXA5, SERPINA3, CAMP, HP, SERPINA1, ACTA1, STOM, KRT2, ANXA1, PGLYRP1, ELANE, S100P, MYL12A, MIF, SERPINA5, H2BC18, CAT, HBA1, PFN1, GSN, HSPE1, S100A8, KRT7, LCN2, CPNE3, NPM1, ANXA4, CTSS, H2AJ, APOD, GRN, FGG, SLC4A2, MDH2, ALOX5AP, GAPDH, IGLL5, SERPINB1, SOD2, MPO, S100A4, S100A9, KRT16, ARHGDIB, CALM2

Column: ppat.1006151.s003.xlsx-S3_worksheet_9-Gene_names; ppat.1006151.s003.xlsx-S3_worksheet_10-Gene_names
Genes (383): JCHAIN, SOD2, ANP32E, ALOX5, ALDOB, S100A8, RAB1A, DEFB1, UNC13D, PAICS, RAB21, ITGAM, ENO1, MYADM, MYH9, LAMTOR4, BPI, CDHR2, MMP9, SH3BGRL3, ACTN4, TFB1M, H1-2, F2, PSMD11, KPRP, TFF2, PDP2, ASAH1, IDH1, ITGB2, CFAP53, UQCRC2, SERPINB4, KIAA1614, TTN, ANXA4, EZR, PRB1, KRT9, RAB27A, SERPINB1, MARCKS, DPYSL5, TUFM, CYC1, FNIP2, CD47, COBL, AP1S2, CP, ADGRG3, TSTD1, PRKCSH, FLOT2, CORO1C, H3-3A, MAPK1, HSPA5, CTSG, KRT1, IQGAP1, CHMP4A, ARPC3, PCBP1, PRG2, GMFG, GYS1, CAP1, RAN, ANXA1, JUP, KRT19, B2M, PTPRJ, WAS, CORO7, PFN1, OLFM4, DSG1, CYBB, HSP90B1, VASP, PGM1, HRNR, S100A6, ACTB, MYH14, G6PD, ARPC4, APOD, GNB1, ARPC1B, FGR, MAPKAPK3, VDAC3, AMBP, CAT, HK3, P4HB, YWHAZ, TLN1, ANXA11, PTPRC, STX7, TFF3, VCP, VAT1, RAB18, H1-4, PIGR, ACTR3, EGF, ACACA, PCK2, GSR, RAC2, PGK1, GSN, CRACR2A, PPIA, RHOG, DSG3, LCN2, CNFN, RAB5C, PRDX5, DMBT1, ERP29, PADI4, ACTBL2, PDIA3, C4BPA, ZNF226, SERPINA1, VIM, HSPB1, ATP5F1A, KCTD12, PHPT1, CALM1, KRT5, LCP1, VNN2, RAB6A, PLS1, ACTR2, APOBR, PLEKHO2, ANPEP, APMAP, RETN, CALML5, SERPINA3, STOM, KRT4, TBCB, GYG1, CLIC1, ALOX5AP, INPP5D, ZG16, CCDC177, MARVELD3, ACTN1, STAT3, GRN, GLRX, FERMT3, CCHCR1, TBC1D8, RPL23, HOOK3, PHB1, PRG3, CCT3, CLCA1, CALML3, ELANE, BOC, EEF2, HP, H1-5, FYB1, ALB, CFL1, RAB14, MUC5AC, ORM1, HSP90AB1, SPRR3, KRT13, ZYX, TALDO1, DIAPH1, HADHA, DEFA5, FLG2, CAMP, H1-3, EFEMP1, KNG1, CXCL12, WDR1, LTF, SERPINC1, MASP2, IGFBP2, CANX, VCL, ATP1B1, VDAC1, MYH10, FGA, PHB2, RNASE3, PGLYRP1, CYBA, MYL6, UMOD, MUC2, FABP5, FGB, PABPN1, SLC25A3, AZGP1, LSM8, H1-10, CCDC14, MMP8, NAPRT, EEF1G, IFI16, LRRFIP1, ADSS2, TKT, YWHAB, FLG, GCA, CSTB, SI, COX5A, DPP4, S100A9, SPTBN1, CTSB, NAMPT, UGP2, SERPINA5, ANXA3, EPX, IVL, HBA1, UQCRB, GLUD1, DOCK2, CCT7, APEX1, CRNN, FEN1, CHI3L1, QPCT, A1BG, GNS, ANXA5, MNDA, PSMA3, PRTN3, SFN, C3, PYGL, PPIB, FCGBP, MDH2, KRT8, PTX3, ARHGDIB, LASP1, CCT4, MGAM, WNK3, IGFBP7, NLRC4, MCEMP1, REG3A, EPS15, YWHAE, PKM, ICAM3, COPS3, KRT17, CAPG, TUBA4A, AZU1, SPTAN1, PLA2G2A, RAB1B, TMSB4X, TXNRD3, KRT2, SLC25A5, LMNB1, CAPZB, VTN, ZNF556, C5AR1, CLU, DEFA6, RHOA, WFDC2, S100P, HSP90AA1, ARPC2, E2F5, GPI, SNX21, PSAP, KATNAL2, APOB, MVP, ALDOA, SPRR1A, ANXA6, LPCAT2, TCN1, FLNA, H4C1, MPO, PLBD1, MSN, SLFN13, FGG, ACTG1, SSRP1, KRT16, COX4I1, HNRNPK, LYZ, ARPC5, SEC22B, HVCN1, APOA1, BASP1, TPI1, KPNB1, MYOZ3, TCIRG1, SMR3B, PDIA6, BANK1, S100A2, ARHGAP45, COX6C, DSP, ARAP1, NHERF1, S100A12, GAPDH, SULT1A1, NPC2, H2AC21, NLRP4, KRT14, UBA1, KRT10, CAPZA1, MT-CO2, FLOT1, LTA4H, ATP5F1B, NUMA1, CORO1A, HSPD1, PTPN6, POF1B, IDH2, DNAJC13, SCFD1, NR5A1, CLTC, NCF2, PSMB3, LGALS3BP

Column: ppat.1006151.s003.xlsx-S3_worksheet_11-Gene_names; ppat.1006151.s003.xlsx-S3_worksheet_12-Gene_names
Genes (20): S100A9, ORM1, ELANE, MPO, S100A8, S100P, CTSG, H4C1, S100A12, LCN2, PFN1, AZU1, HBA1, LYZ, LTF, ACTB, RNASE3, UMOD, KRT1, PRTN3

Column: ppat.1006151.s003.xlsx-S3_worksheet_13-Gene_Name
Genes (18): PRTN3, KRT1, H2AJ, S100A9, S100A12, DEFA1, UMOD, AZU1, LTF, HBA1, PFN1, S100A8, MPO, ACTA1, LCN2, CTSG, ELANE, LYZ

Column: ppat.1006151.s005.xlsx-S5_worksheet_1_NE_cleavage-Gene_Name
Caption: samples, showed evidence of widespread proteolytic cleavage. The peptide site maps are provided in **S5 Data**  Protein cleavage sites consistent with the P1 site specificities of neutrophil elastase and proteinase 3, identified for proteins abundant in AUP samples.(XLSX)  Click here for additional data file
Genes (32): MNDA, SERPINA1, H2BC21, FGB, ACTN1, ACTA1, OLFM4, MPO, LYZ, ELANE, MMP9, MYL12A, FGG, UMOD, LTF, H2AJ, ITGB2, S100A8, MMP8, POTEF, S100A9, FGA, ANXA3, FLNA, ANXA5, AZU1, CTSG, DEFA1, LCN2, BPI, PRTN3, RNASE3
